Paper: PMC3909915
Gene lists read by software from the paper's tables and supplementary files (Rummagene). Names were converted to human gene symbols, whatever the organism studied; row order is not kept.

Column: 2045-8118-11-2-S8.docx-0-Gene_name
Caption: HHEX, KLF2, PGF, PTHLH, SERPINF1, and TEK (for the complete list, see Additional file **8**)  Additional file 8Genes expressed significantly higher in the CPE than in NPE involved in the biological function of angiogenesis  Click here for file
Genes (29): ITGA7, HHEX, CRHR2, KCNMA1, DCN, HGF, CCL26, HTATIP2, IL3, EPAS1, AHR, CDKN2A, ITGB8, GATA6, FOXC1, FGFR3, COL15A1, BMP6, FN1, IL13RA2, ACE2, ADRA2B, IGFBP7, FABP4, HCK, EYA1, COL13A1, IGF2, FBLN1

Column: 2045-8118-11-2-S8.docx-0-Gene_name_1
Genes (28): SERPIND1, KLF2, PLVAP, NR2E1, PTPRB, LMO2, NTRK2, PTH1R, PLAT, SERPINF1, TM4SF1, TEK, SULF1, SRPX2, SOX17, SMOC2, CNMD, RGS5, PGF, PRKCA, PTHLH, SHC1, TGFBI, SPARC, SELE, PTGER3, LEF1, UNC5B

Column: 2045-8118-11-2-S7.xlsx-Sheet0-Molecule_Name
Caption: We constructed a list of 15**7**  Additional file 7Genes coding ion transport proteins involved in CSF and AH production. We constructed a list of 157 coding genes corresponding to all the CPE and CBE ion transport proteins as described by Brown et al. [30] and Civan et al.[20]  Click here for file
Genes (156): KCNB1, KCNK3, SLC4A4, SCN8A, KCNN2, AQP6, KCNJ13, KCNS1, ATP1A2, SCNN1D, SLC12A9, KCNA3, SLC4A10, KCNJ1, AQP9, SCN4B, SLC9A5, SCN2A, SLC9A2, ATP1A4, SCN2B, KCNJ15, SLC12A6, KCNK6, CLCNKB, KCNC2, KCNK2, KCNH3, KCNJ14, SCNN1B, KCNT2, KCNAB2, KCNQ4, SLC9A3, KCNQ5, KCNJ6, SCN3A, KCNAB3, SCN5A, KCNU1, SLC4A3, KCNK15, KCNH5, KCNN4, SLC9A6, KCNA5, KCNA4, KCNH4, SCN1B, SLC4A2, AQP11, SCN11A, KCNA1, KCNH1, CLCNKA, SLC9A8, ATP1B3, SCNN1G, SLC12A1, KCNE1, KCNQ1, KCNF1, SLC4A8, KCNJ12, AQP3, AQP1, SCN9A, KCNK9, KCNAB1, KCNJ9, CLCN4, SLC12A8, KCNJ10, KCNN3, KCNH6, KCNK4, KCNG2, AQP5, KCNE3, KCNB2, AQP7, KCNK12, KCNJ11, KCND3, KCNG4, KCNV1, ATP1B2, KCNJ3, KCNA10, SCN7A, KCNQ3, ATP1A3, KCNG1, SLC12A5, KCNJ4, AQP2, KCNS2, KCNG3, SLC4A1, SLC9A9, KCND2, KCNK5, SCN10A, KCNA6, SCN4A, KCNJ2, CLCN7, KCNC1, CLCN3, KCNA7, SLC4A9, KCNC4, SLC12A7, KCNK18, SLC4A5, AQP4, KCNH8, KCNH2, KCNK10, KCNK13, KCNJ8, AQP8, SLC9A1, ATP1A1, KCND1, CLCN6, SCNN1A, KCNS3, CLCN2, KCNH7, KCNQ2, KCNE2, SLC9A7, SLC12A3, KCNJ16, KCNK7, SCN3B, AQP10, ATP1B1, KCNC3, KCNK16, KCNK1, KCNE4, SLC9A4, KCNJ5, KCNA2, CLCN1, SLC4A7, SLC12A4, KCNK17, CLCN5, KCNN1, SCN1A, KCNV2, KCNT1, SLC12A2

Column: 2045-8118-11-2.pdf-2-Gene_name
Genes (26): ASPNAT, BUB1B, TEX26, IL13RA2, SPAG6, DRC1, DNER, GRM8, TTR, HRK, POLE, TRMT9B, CEMIP, SLC4A10, CLIC6, SLC24A4, KL, AIM2, SPAG8, FAM81B, KLK11, CLXN, FABP4, SLCO1C1, KCNA5, ARMC3

Column: 2045-8118-11-2.pdf-3-Gene_name
Genes (23): LRRN1, PCSK2, TFPI2, CD96, BHLHE22, ADGRG2, CLRN1, SLITRK5, DSC1, OXGR1, FGFBP2, SACK1D, SLC5A8, AOC3, LIPC, ATP1A2, CPAMD8, GRM1, LHX2, ABI3BP, ERICH5, HSD17B2, RAX

Column: 2045-8118-11-2.pdf-6-Coding_genes
Genes (37): SLC9A3, KCNG1, SLC9A2, SLC12A9, ATP1A2, ATP1A3, SLC12A5, SLC9A4, SLC4A4, SLC12A4, KCNA4, SLC4A8, SLC4A3, SLC9A6, SLC9A5, ATP1B1, KCNF1, ATP1A4, KCNB2, KCNA5, SLC4A1, ATP1A1, KCNAB1, SLC4A10, SLC9A1, SLC12A2, ATP1B3, SLC12A3, SLC4A7, SLC4A5, ATP1B2, SLC12A6, SLC4A2, SLC12A1, SLC4A9, KCNE1, SLC12A7

Column: 2045-8118-11-2.pdf-7-SCN2B
Genes (19): AQP10, SCN11A, SCN9A, AQP5, AQP3, AQP8, SCN8A, AQP4, SCN4B, SCN4A, AQP9, SCN3A, SCN5A, SCN3B, AQP11, AQP2, AQP7, SCN7A, SCN10A

Column: 2045-8118-11-2-S4.xls-Sheet0-Genes_in_dataset
Caption: NPE functionality are ALDH1A1, ATOH7, CYP1B1, MSX2, OTX1, PAX6, PVRL3, RP1, SEMA5A, SIX6, and SOX**4**  Additional file 4Genes in the NPE expressed significantly higher than in CPE involved in the biological function of development  Click here for file
Genes (73): EFNA2, SLIT1, CXCL14, MDGA1, OTX1, IL1RAPL1, WNT2B, SEMA5A, CDON, TRPM1, ADCYAP1, EFNA5, TGFB2, ADRB2, LRP2, CHD7, CRB1, ADGRA2, ANK3, BMP2, MARCKS, TGFB3, GLI3, PLD1, MEIS1, NCAM2, SOX4, FST, GSX2, SOX3, MEIS2, RELN, CYP1B1, UGCG, ZNF423, SSTR1, PTCH1, CTNNBIP1, MAB21L1, FGFR1, PAX6, NTF3, DRD1, GAP43, MSX2, EPHA5, SEMA6A, SEMA3D, FGF13, ALDH1A1, LHX2, FRZB, EGF, INHBA, HHIP, HES1, NECTIN3, RAX, MECOM, RUNX2, OR51E2, FOXG1, RP1, DLL1, ATP6V1B1, GCGR, GJA1, ZIC3, SIX6, SEMA3A, SKIL, CNGB3, ATOH7

Column: 2045-8118-11-2-S5.docx-0-Gene_name
Caption: genes underlying this NPE functionality are ALDH1A1, ATOH7, CYP1B1, MSX2, OTX1, PAX6, PVRL3, RP1, SEMA**5**  Additional file 5Genes in the NPE expressed significantly higher than in CPE involved in the biological function of cellular protrusions  Click here for file
Genes (47): TIAM2, ST8SIA1, CIT, PLD1, ARHGEF28, ANK3, TGFB3, FGF13, SLIT1, ENC1, RELN, CNTN4, S100A4, TIAM1, NECTIN3, PALLD, INHBA, SLITRK5, SEMA3A, FGFR1, EFNA5, SEMA3D, TPBG, DRD1, GJA1, ARHGAP24, CLRN1, GRIN3A, LRRC4C, PAX6, ADCYAP1, SCN4B, NTF3, CHRNA3, RHOU, BMP2, MARCKS, EGF, EFNA2, GRP, TENM4, MCF2, STXBP5, PLCG2, GAP43, UGCG, SKIL

Column: 2045-8118-11-2-S2.xlsx-Sheet1-GeneName
Caption: CPE and NPE. Surprisingly, with the frequently used standard ANOVA selection criteria (FC > **2**)  Additional file 2Total list of genes expressed significantly higher in NPE compared to CPE. Selection criteria were a fold change > 5 and p-value < 0.001  Click here for file
Genes (420): SCN3B, ARHGAP24, ATP6V1C2, PDE4B, FBXW10, DPYD, OTX1, RERG, TRIM59, GREB1, ATP6V1B1, KCNG1, TMEFF2, PWWP3B, IZUMO2, EPCAM, ANKS1B, CRB1, GRIN3A, UGT2B17, TGFB3, ADGRA2, NUDT4, MXRA5, GRM1, SLC22A2, BDH2, LPAR3, ELF3, LDAF1, PPP4R4, TNS3, TMEM51, CCL20, ADORA1, FABP3, TTC39A, MEIS1, RASGRP1, CD96, P3H2, PDZK1, MAMDC2, CCDC88C, SLC35F3, INHBA, CGREF1, ADGRB3, NAT1, SCG2, PRPS2, MMP26, MEIS2, LRRN1, EAF2, AFAP1L2, MARCHF1, LRP2, ADCYAP1, PCDH8, TIAM2, BANK1, SLC8A1, LRRC3B, LRRC4C, LY75, NPSR1, PTPRD, CDC14A, DIRAS3, ERICH5, JCAD, ST8SIA1, GPX3, L1TD1, AOC3, NKAIN4, BHLHE22, SYNDIG1, GPC6, TMEM132B, BSPRY, TMEM92, DAGLA, PAPPA2, KCNA4, SYTL5, LHX9, PDLIM3, SLC5A8, ARSJ, DSEL, TBX5, LTBP2, LHX2, MAB21L1, LIPC, CADM1, SPX, SLCO4C1, SLC19A3, PGM5, ARHGEF28, CHRDL1, PKP2, CIB4, APOH, SEC14L3, MGAT5B, NEBL, RTKN2, PDE1C, RUNX2, SEMA6A, BNC1, IQGAP2, TLL2, PLD1, SLC6A13, MECOM, PLCG2, EFNA5, TLE6, C3orf52, MGLL, SACK1D, CDHR2, GABBR2, BEST2, SMIM43, STK32B, ADAM12, UACA, SLC27A6, CITED4, PAX6, SEMA3C, CIT, HS3ST2, RNF150, MYOC, EVA1A, HMCN1, RFLNA, HPSE2, SSTR1, SLC22A4, PALLD, RALGAPA2, ASTN1, DNTT, BCL6, VSTM2L, AOX1, SORCS2, PCDH19, CCNJL, ENPP1, RBM11, TMEM171, AKR1C1, COL9A2, GALM, FGFR1, ALDH1A1, BBOX1, GCGR, CHRNA3, COL27A1, FGF14, SLC34A2, HMX1, CPAMD8, RHOU, KCNS1, FST, HLF, FLRT1, TMEM37, UNC5D, GRIN2C, FGF13, PNMT, TRPM1, CDON, SIX6, CTNNBIP1, PPA1, EXTL1, MSX2, SOX3, TSHZ2, ARHGAP11A, PSD3, ZIC3, ZPLD1, NRXN3, HTR2A, PTPRT, B3GNT3, POLQ, TINCR, PSD4, SEMA3D, PKIA, SELP, OXGR1, MEGF11, SCRG1, APCDD1, ACP3, MCF2, APCDD1L, TMEM200A, E2F8, CNTN4, TGFB2, LYPD1, OR51E2, AK5, SELL, SLC38A1, RASSF9, AKR1C3, CCBE1, EGF, TMEFF1, PARM1, GSX2, CFI, ADAMTS5, PCSK2, UGT2B7, CA10, SCD5, CASR, KLHL32, ATP1A2, AMBP, HKDC1, CYTIP, FRMD7, GJA1, DACH1, CACNA2D3, SLC15A2, CYBRD1, BMP2, NOX4, KANK4, CCL28, SCN4B, RELN, MYO3B, PCDH9, RBFOX1, FAM43B, ADGRG2, ENC1, SPON1, SORCS3, NPY2R, MAL, MGARP, SLC43A1, DSC1, CALM2, FMN2, RAX, ANXA9, PLPP3, GRIN2A, CLRN1, DIO3, CPS1, PLA2G3, GAP43, TMEM273, LIX1, RAI2, CRHBP, CRISPLD2, CDH6, SCGB2A1, SLC35F2, SLITRK5, CPA6, MAT1A, CXXC4, PMEPA1, PPM1E, SLC4A4, LRRN3, SORCS1, FOXG1, NCAM2, GRP, MFAP4, GNG11, PHIP, NTF3, IL1RAPL1, KMO, NPFFR2, SGCD, LYPD6, CBY2, GLRA2, SLC35G1, ADH6, LDLRAD4, NRAP, ZNF423, HEPH, OSBPL6, ZNF215, SEMA3A, RND3, FERMT1, AMIGO2, DLG2, NR0B1, RPRML, SLIT1, SBSPON, OPTC, DACH2, HS3ST4, TFPI2, HHIP, SLC6A12, AOC2, CACNA1D, CYP1B1, CHD7, TSPAN1, DLL1, FBN1, WDR72, FAR2, DEFB1, COL9A3, PON3, CHRDL2, COLGALT2, COLEC12, ATP4A, STAC2, PPARG, WFDC1, HSD17B2, KCNB2, OXTR, ABI3BP, ETNPPL, JAKMIP1, TPBG, HES1, SHOX2, PLA2R1, TNFSF4, EPHA5, ANK3, SLC13A3, DRD1, ATOH7, SNX10, FRZB, ADRB2, DLL3, GLI3, AR, TMEM130, KLHL14, RAB9B, KCNMB2, SAMD13, CFB, S100A4, PDE1A, DLGAP1, LAMB4, CYP8B1, PCDH7, TLCD4, GPER1, HACD4, MDGA1, IL17D, RASD1, MARCKS, SLCO3A1, FGFBP2, PLPPR5, SCN2B, CDH22, ADRA1B, SOX4, TYR, SLC22A6, DACT2, NECTIN3, PHYHIPL, RACGAP1, CXCL14, B3GALT2, DCT, FGFBP1, DIRAS2, PRG4, WNT2B, TCAP, CNGB3, PDE4D, SCUBE1, TENM4, GLYATL1, PDE11A, C1orf167, GABRE

Column: 2045-8118-11-2-S1.xlsx-Sheet1-GeneName
Caption: the frequently used standard ANOVA selection criteria (FC > 2.5 and p-value < 0.05; [**1**)  Additional file 1Total list of genes expressed significantly higher in CPE compared to NPE. Selection criteria were a fold change > 5 and p-value < 0.001  Click here for file
Genes (549): ADRA2B, PRSS12, CFAP206, CSPP1, CLEC2B, HS3ST3A1, AK1, BBC3, NETO2, DRC7, TEX11, CFAP53, PIERCE1, SIGLEC11, ABCA13, TTR, SPATA18, FOXD2, SLC37A2, TRPC6, CCDC80, FANK1, CFAP74, DRC1, SLCO1B3, HCLS1, PLTP, FLRT2, CSPG5, CFAP299, AGBL2, SPEF1, WDR49, KCNF1, DNAH11, MORN5, UNG, WDR91, FHIT, CKMT1A, FOXJ1, FRMD3, SYTL4, TLR7, TGFBI, STAC, PTHLH, CCDC170, AHR, SH3GL3, SYTL3, EPHA8, CTXN3, PLN, NPC2, HSP90AA1, PROS1, H2BC12, CDH3, SERPINF1, CEP97, TUBB6, KLF2, PRND, ANO1, LRRIQ3, TPGS2, TUBB3, PDK4, IGSF10, ANXA4, TAFA5, EPCIP, CFAP65, SLC6A1, ITGA7, SCGB3A1, SCN2A, SLC30A10, PLEKHA6, C11orf16, KIF9, SOX9, DRC9, C10orf67, RAMP1, COL10A1, GFAP, PRKCA, PTGER1, SLC4A2, KCNA5, CPM, CFAP61, OGN, CLXN, MATN3, ASXL3, LILRB3, EFHC1, MNS1, IL13RA2, CDCP1, MLF1, CRISP2, EMCN, SERF2, H2AC19, KRTAP2-4, ATP2B3, CLIC6, MRAP, IRX2, EFHC2, SLCO1A2, MAP3K19, TUBB8, IL3RA, CDCA7, SPA17, KCTD8, INAVA, LINGO2, RFX2, EPHA4, FHAD1, SULF1, IL3, JPH1, GIMAP1, ITGA8, CDKN2A, HTATIP2, SECTM1, SLC7A4, LEPR, WFIKKN2, SPAG6, GASK1B, SPAG8, SNTB1, ADAMTS4, SERPINI2, LGI4, IP6K3, EPAS1, LSAMP, SIAE, INPP5D, CNGA3, TEK, PCP4, KCTD17, SLCO2B1, COLQ, RGS22, NXNL1, NR2E1, DMRT3, TPPP3, ADGB, SH3KBP1, MAP3K15, ERMN, EEF1B2, SLC12A2, RGS5, HYAL1, AKAP14, KALRN, HIGD1B, ADAM23, ARHGAP4, RFX3, FGFR3, ELL3, SOX2, DNAH9, ATP13A4, SMOC2, SLC16A7, CASKIN1, CIMIP1, PLAT, CETP, DNAH5, HCK, SLC5A5, DRC2, PGF, FNDC5, IGF2, SLCO1C1, COLEC11, BCAM, LRRC71, IFI30, SOX17, KCNH2, SPARCL1, CPXM2, H2BC21, ZMYND10, HRK, SATB1, S100A10, TUBAL3, ROPN1L, PLK2, CNMD, P2RY13, CD34, PTGS1, DKK3, PTGER3, P2RY14, FBP2, NTRK2, PPFIBP1, ECRG4, ATRNL1, FBLN1, SELE, KL, NT5C1B, GALNT11, HBB, CUX2, C1QA, APOD, GDPD2, MSR1, ATP10D, CCDC74B, DAW1, ATP6V1A, SPMIP6, CD59, RSPH1, CYP3A5, IL16, LMCD1, TM4SF1, DENND2A, CLMP, RBP1, ATP1B1, CCDC81, SHANK2, SLFN13, VWF, ENTREP1, TUBB4B, HTR2C, CLTRN, CCDC3, NPR3, ZDHHC11, CFAP126, CFAP251, HPGD, SATB2, SFRP1, CCDC60, ZNF592, MYB, DLEC1, TCIM, CEMIP, CLDN5, ST6GALNAC3, GAS2L2, TMBIM6, LRRC46, GSTA3, CIMAP3, ROBO2, CYP4B1, EYA1, TRMT9B, MS4A8, IDH2, NDNF, PTH1R, SLC39A12, MRAP2, POPDC1, ENPEP, CFAP161, BRME1, DNAI3, TEX26, EZR, MARK1, TMEM117, C5AR1, NME9, PRLR, GNG2, PLA1A, KISS1R, MAK, CAPSL, ART3, DNAI1, ZNF467, BUB1B, TREML4, TEKT2, DNER, H2AC8, CFHR3, GALNT17, FOXA3, GRM8, MORN3, BMP6, SPINK2, SPARC, RIBC2, ETS2, MYH7, MRC1, TFCP2L1, F13B, H2AC6, MERTK, KCNE1, SOSTDC1, DYNLT5, BTG4, SHC1, CMKLR2, HGF, CFAP92, ATP2B2, CCR1, TSNAXIP1, PMP2, ARMC2, SLC24A4, RYR3, KCNMA1, CFAP70, RIPOR2, DNAAF11, ADGRL4, CELF4, LMO2, ADGRF5, C1QTNF5, CFAP95, C6orf118, DPP6, CCDC39, BAIAP3, ST6GALNAC2, HHEX, TBX15, H1-2, POPDC3, IGFBP2, COL5A3, UNC5B, AK7, RPGR, STRIP2, FAM81B, FUOM, FMNL2, CFAP44, ARMC9, ABHD2, CD69, FLI1, SPATA17, AQP4, SLC4A10, FCN3, DLC1, FAM107B, ACE2, MDFIC, THEM5, JHY, COL17A1, ENKUR, TCF21, KCNK1, TRIM36, PRKCQ, CD93, MICAL2, KLK11, GPR84, BATF3, SYNJ2, FABP5, CDKN2B, SLC7A11, H2AC7, DNAH7, POLE, CFH, C7, COCH, TUBA1C, PTPRC, DNASE1L3, LRRIQ1, SOX5, ITIH2, CD24, KCNN2, SAMHD1, PHLDA3, BRCA2, SULT1E1, TAF7L, DOCK8, LRRC18, CCL26, RPA4, GLRB, DCN, ARL13B, DGKI, CEND1, CFAP107, LHX6, CCNA1, LIPH, SLC20A2, GNA14, GPR83, DNAI2, IFI27, TMEM204, LBX1, DNAAF6, SERPIND1, ANKUB1, COL14A1, ATG16L1, KRT5, CA12, ITGB8, CDHR1, LAG3, CYP27A1, MASP1, TAFA1, GSTP1, CFAP100, PLVAP, FA2H, SPECC1, DMRT1, COL15A1, GHR, LY6H, PITX1, CFAP57, ELMOD1, LAPTM4B, FYB1, TMEM45B, CFAP157, RFLNB, STIM2, GJB6, AIM2, DYDC1, FXYD1, TRPV4, CAMK1D, COL13A1, DNAI4, DYDC2, CDH12, PRR29, IGFBP7, ACTN2, ARMC3, PHLDA2, TEKT1, CFAP45, SRPX2, HYDIN, CFAP300, CACNA1I, EPS8, FN1, LEF1, CCL18, GATA6, GALNT5, HP, RSPH4A, KLK10, UHRF1, ATP4B, CIBAR2, XYLT1, KLK7, ME2, CCDC40, CFAP43, SELENOW, C6orf58, TMEM88, F13A1, GJB2, FSIP1, B2M, CCDC191, FRK, C8orf34, CDHR5, LUM, KIF24, FABP4, SLC30A3, FOXC1, STX2, MSX1, A2M, SULF2, PEG3, MLC1, GABRR2, ASPNAT, CDH1, SOD3, ARSL, OPCML, PPIL6, VGLL3, NEK11, NUP62CL, GSTM3, PRDM16, GPR155, ANXA1, DNAAF1, SIX1, CFAP52, PTPRG, ADTRP
